Paper: PMC11874813
Source: Rummagene, which extracts columns of genes from supplementary tables. Genes are given as human symbols even where the study used another organism, and not in the table's order.

Column: main.nxml-Table-Gene
Genes (25): ADD3 APOB APOD APOH APOL1 APOM C1RL CAMP DEFA1 DNM3 ELANE FTL GPLD1 GRN IGFALS LTF PGLYRP2 PLTP PON1 PRTN3 S100A12 S100A8 SLC2A14 SLC4A1 TMEM181
